Paper: PMC6855155
Source: Rummagene, which extracts columns of genes from supplementary tables. Genes are given as human symbols even where the study used another organism, and not in the table's order.

Column: AMS-15-34943.nxml--Variable
Caption: and the expression of Ct was calculated based on the glyceraldehyde-3-phosphate dehydrogenase (GAPDH) expression (**Table I**)  Primer sequences used for qRT-PCRGAPDHBMP15GDF9AMHBcl2XIAP
Genes (5): GDF9 XIAP BMP15 GAPDH AMH
